Paper: PMC11292017 (part 2 of 2)
Gene lists read by software from the paper's tables and supplementary files (Rummagene). Names were converted to human gene symbols, whatever the organism studied; row order is not kept.

Column: 41598_2024_68648_MOESM11_ESM.xlsx-DEL-Unnamed_34
Genes (86): ABCC11, ABCC12, ADCY7, ADGRG1, ADGRG3, ADGRG5, AKTIP, AMFR, ARL2BP, BBS2, BRD7, C16orf78, CAPNS2, CBLN1, CCDC102A, CCL17, CCL22, CDH11, CDH8, CES1, CES5A, CETP, CFAP20, CFAP263, CHD9, CIAPIN1, CNEP1R1, CNGB1, CNOT1, COQ9, CPNE2, CSNK2A2, CX3CL1, CYLD, DOK4, DRC7, GINS3, GNAO1, GOT2, HEATR3, HERPUD1, IRX3, IRX5, IRX6, KATNB1, KIFC3, LONP2, LPCAT2, MMP15, MMP2, MT1A, MT1B, MT1E, MT1F, MT1G, MT1H, MT1M, MT1X, MT2A, MT3, MT4, N4BP1, NDRG4, NKD1, NLRC5, NOD2, NUDT21, NUP93, OGFOD1, PHKB, PLLP, POLR2C, PSME3IP1, RBL2, RSPRY1, SALL1, SETD6, SIAH1, SLC12A3, SLC6A2, SNX20, SPMIP8, TENT4B, USB1, ZNF319, ZNF423

Column: 41598_2024_68648_MOESM11_ESM.xlsx-DEL-Unnamed_35
Genes (594): A1BG, ACP4, ACTMAP, ACTN4, AKT1S1, AKT2, ALDH16A1, AP2A1, AP2S1, APOC1, APOC2, APOC4, APOE, ARHGAP35, ARHGEF1, ATF5, ATP1A3, AURKC, AXL, B3GNT8, BAX, BBC3, BCAM, BCAT2, BCKDHA, BCL2L12, BCL3, BICRA, BLOC1S3, BLVRB, BRSK1, C19orf18, C19orf33, C19orf47, C5AR1, C5AR2, CA11, CABP5, CACNG6, CACNG7, CACNG8, CADM4, CALM3, CAPN12, CAPNS1, CARD8, CATSPERG, CBLC, CCDC106, CCDC8, CCDC9, CCDC97, CCNP, CD177, CD33, CD37, CD79A, CDC42EP5, CEACAM1, CEACAM16, CEACAM19, CEACAM21, CEACAM3, CEACAM4, CEACAM5, CEACAM6, CEACAM7, CEACAM8, CGB1, CGB2, CGB5, CGB7, CGB8, CHMP2A, CIC, CKM, CLASRP, CLC, CLDND2, CLEC11A, CLPTM1, CNFN, CNOT3, COQ8B, COX6B2, COX7A1, CPT1C, CRX, CTU1, CXCL17, CYP2A13, CYP2A6, CYP2A7, CYP2B6, CYP2F1, CYP2S1, CYTH2, DACT3, DBP, DEDD2, DHDH, DHX34, DKKL1, DLL3, DMPK, DMRTC2, DMWD, DNAAF3, DPF1, DPRX, DUXA, DYRK1B, ECH1, EGLN2, EHD2, EID2, EID2B, EIF3K, ELSPBP1, EML2, EMP3, EPN1, EPS8L1, ERCC1, ERCC2, ERF, ETFB, ETHE1, EXOC3L2, EXOSC5, FBL, FBXO17, FBXO27, FCAR, FCGBP, FCGRT, FGF21, FIZ1, FKRP, FLT3LG, FOSB, FOXA3, FPR1, FPR2, FPR3, FTL, FUT1, FUT2, FUZ, GALP, GEMIN7, GGN, GIPR, GMFG, GNG8, GP6, GPR32, GPR4, GRIK5, GRIN2D, GRWD1, GSK3A, GYS1, HAS1, HIF3A, HIPK4, HNRNPL, HNRNPUL1, HRC, HSD17B14, HSPBP1, IFNL1, IFNL2, IFNL3, IGFL1, IGFL2, IGFL3, IGFL4, IL11, IL4I1, IRF2BP1, IRF3, IRGC, IRGQ, ISOC2, ITPKC, IZUMO1, IZUMO2, JOSD2, KCNA7, KCNC3, KCNJ14, KCNK6, KCNN4, KDELR1, KIR2DL1, KIR2DL3, KIR2DL4, KIR2DS4, KIR3DL1, KIR3DL2, KIR3DL3, KLC3, KLK1, KLK10, KLK11, KLK12, KLK13, KLK14, KLK15, KLK2, KLK3, KLK4, KLK5, KLK6, KLK7, KLK8, KLK9, KMT5C, KPTN, LAIR1, LAIR2, LENG1, LENG8, LENG9, LGALS13, LGALS14, LGALS4, LGALS7, LHB, LIG1, LILRA1, LILRA2, LILRA3, LILRA4, LILRA5, LILRA6, LILRB1, LILRB2, LILRB3, LILRB4, LILRB5, LIM2, LIN7B, LIPE, LTBP4, LYPD3, LYPD4, LYPD5, MAP3K10, MAP4K1, MARK4, MBOAT7, MED25, MED29, MEGF8, MEIS3, MIA, MRPS12, MYADM, MYBPC2, MYH14, MZF1, NANOS2, NAPA, NAPSA, NAT14, NCR1, NDUFA3, NECTIN2, NFKBIB, NKG7, NKPD1, NLRP11, NLRP12, NLRP13, NLRP2, NLRP4, NLRP5, NLRP7, NLRP8, NLRP9, NOP53, NOSIP, NOVA2, NPAS1, NR1H2, NTF4, NUCB1, NUMBL, NUP62, ODAD1, OPA3, OSCAR, PAF1, PAFAH1B3, PAK4, PEG3, PGLYRP1, PHLDB3, PIH1D1, PLA2G4C, PLAUR, PLD3, PLEKHA4, PLEKHG2, PNKP, POLD1, POLR1G, POLR2I, POU2F2, PPFIA3, PPP1R12C, PPP1R13L, PPP1R14A, PPP1R15A, PPP2R1A, PPP5C, PPP6R1, PRKCG, PRKD2, PRMT1, PRPF31, PRRG2, PRX, PSG1, PSG11, PSG2, PSG3, PSG4, PSG5, PSG6, PSG7, PSG8, PSG9, PSMC4, PSMD8, PTGIR, PTOV1, PTPRH, PVR, QPCTL, RAB4B, RABAC1, RASGRP4, RASIP1, RCN3, RDH13, RELB, RPL13A, RPL18, RPL28, RPS11, RPS16, RPS19, RPS5, RPS9, RRAS, RSPH6A, RTN2, RUVBL2, RYR1, SACK1E, SAE1, SAMD4B, SARS2, SELENOV, SELENOW, SERTAD1, SERTAD3, SHANK1, SHKBP1, SIGLEC10, SIGLEC11, SIGLEC12, SIGLEC5, SIGLEC6, SIGLEC7, SIGLEC8, SIGLEC9, SIPA1L3, SIRT2, SIX5, SLC17A7, SLC1A5, SLC27A5, SLC6A16, SLC8A2, SNRNP70, SNRPA, SNRPD2, SPACA4, SPHK2, SPIB, SPINT2, SPRED3, SPTBN4, STRN4, SULT2A1, SULT2B1, SUPT5H, SYMPK, SYNGR4, SYT3, SYT5, TBC1D17, TBCB, TEAD2, TEX101, TFPT, TGFB1, TIMM50, TMC4, TMEM143, TMEM145, TMEM160, TMEM190, TMEM86B, TMEM91, TNNI3, TNNT1, TOMM40, TPRX1, TRAPPC6A, TRIM28, TRPM4, TSEN34, TSKS, TSLIG3C, TTC9B, TTYH1, TULP2, U2AF2, UBE2M, UBE2S, USP29, VASP, VN1R1, VN1R2, VN1R4, VRK3, VSTM1, XRCC1, YIF1B, ZBTB45, ZFP14, ZFP28, ZFP30, ZFP36, ZFP82, ZIK1, ZIM2, ZIM3, ZNF112, ZNF114, ZNF132, ZNF134, ZNF135, ZNF146, ZNF155, ZNF160, ZNF17, ZNF175, ZNF180, ZNF211, ZNF221, ZNF222, ZNF223, ZNF224, ZNF225, ZNF226, ZNF227, ZNF229, ZNF230, ZNF233, ZNF234, ZNF235, ZNF256, ZNF260, ZNF264, ZNF274, ZNF28, ZNF284, ZNF285, ZNF296, ZNF304, ZNF320, ZNF324, ZNF324B, ZNF329, ZNF331, ZNF345, ZNF347, ZNF350, ZNF382, ZNF383, ZNF404, ZNF415, ZNF416, ZNF417, ZNF418, ZNF419, ZNF420, ZNF428, ZNF432, ZNF444, ZNF446, ZNF45, ZNF460, ZNF461, ZNF468, ZNF470, ZNF471, ZNF473, ZNF480, ZNF497, ZNF524, ZNF526, ZNF528, ZNF529, ZNF530, ZNF540, ZNF543, ZNF544, ZNF546, ZNF547, ZNF548, ZNF549, ZNF550, ZNF551, ZNF552, ZNF565, ZNF566, ZNF567, ZNF568, ZNF569, ZNF570, ZNF571, ZNF573, ZNF574, ZNF575, ZNF576, ZNF577, ZNF579, ZNF580, ZNF581, ZNF582, ZNF583, ZNF584, ZNF585A, ZNF585B, ZNF586, ZNF587, ZNF600, ZNF606, ZNF607, ZNF610, ZNF611, ZNF613, ZNF614, ZNF615, ZNF616, ZNF628, ZNF649, ZNF665, ZNF667, ZNF671, ZNF677, ZNF701, ZNF71, ZNF749, ZNF761, ZNF765, ZNF766, ZNF772, ZNF773, ZNF776, ZNF780A, ZNF780B, ZNF784, ZNF787, ZNF790, ZNF793, ZNF8, ZNF805, ZNF808, ZNF83, ZNF835, ZNF875, ZSCAN1, ZSCAN18, ZSCAN22, ZSCAN4, ZSCAN5A

Column: 41598_2024_68648_MOESM11_ESM.xlsx-DEL-Unnamed_36
Genes (346): AADACL4, ACAP3, ACOT7, ACTL8, ACTRT2, AGMAT, AGTRAP, AHDC1, AJAP1, AKR7A2, AKR7A3, AKR7L, ALDH4A1, ALPL, ANGPTL7, ARHGEF10L, ARHGEF16, ARHGEF19, ARID1A, ASAP3, ATAD3A, ATAD3B, ATAD3C, ATP13A2, ATP5IF1, AUNIP, AURKAIP1, B3GALT6, C1QA, C1QB, C1QC, C1orf159, C1orf174, CA6, CALML6, CAMK2N1, CAMTA1, CAPZB, CASP9, CASZ1, CATSPER4, CCDC27, CCNL2, CD164L2, CD52, CDA, CDC42, CDK11A, CDK11B, CELA2A, CELA2B, CELA3A, CELA3B, CEP104, CEP85, CFAP107, CHD5, CIROZ, CLCN6, CLCNKA, CLCNKB, CLIC4, CLSTN1, CNKSR1, CORT, CPLANE2, CROCC, CRYBG2, CTNNBIP1, CTRC, DDI2, DDOST, DFFA, DFFB, DHDDS, DHRS3, DNAJC11, DNAJC16, DNAJC8, DRAXIN, DVL1, E2F2, ECE1, EFHD2, EIF4G3, ELOA, EMC1, ENO1, EPB41, EPHA2, EPHA8, EPHB2, ERRFI1, ESPN, EXOSC10, EXTL1, EYA3, FAAP20, FAM110D, FAM131C, FAM43B, FAM76A, FBLIM1, FBXO2, FBXO42, FBXO44, FBXO6, FCN3, FGR, FUCA1, GALE, GMEB1, GNB1, GPATCH3, GPN2, GPR153, GPR157, GPR3, GRHL3, H6PD, HES2, HES3, HES5, HMGCL, HMGN2, HNRNPCL1, HNRNPR, HP1BP3, HSPB7, HSPG2, HTR1D, HTR6, ICMT, ID3, IFI6, IFNLR1, IGSF21, IL22RA1, INTS11, KCNAB2, KDF1, KDM1A, KIAA2013, KIF17, KIF1B, KLHDC7A, KLHL21, LAPTM5, LDLRAD2, LDLRAP1, LIN28A, LRRC47, LUZP1, LYPLA2, LZIC, MAD2L2, MAN1C1, MAP3K6, MASP2, MATN1, MECR, MED18, MEGF6, MFAP2, MFN2, MICOS10, MIIP, MMEL1, MMP23B, MORN1, MRPL20, MRTO4, MTFR1L, MTHFR, MTOR, MUL1, MXRA8, MYOM3, NADK, NBL1, NBPF1, NBPF10, NBPF3, NCMAP, NECAP2, NIPAL3, NMNAT1, NOL9, NPHP4, NPPA, NPPB, NR0B2, NUDC, OPRD1, OR4F16, OR4F29, OR4F3, OR4F5, PADI1, PADI2, PADI3, PADI4, PADI6, PAFAH2, PANK4, PAQR7, PARK7, PAX7, PDIK1L, PDPN, PER3, PEX10, PEX14, PGD, PHACTR4, PHF13, PIGV, PIK3CD, PINK1, PITHD1, PLA2G2A, PLA2G2D, PLA2G2E, PLA2G2F, PLA2G5, PLCH2, PLEKHG5, PLOD1, PPP1R8, PRAMEF1, PRAMEF10, PRAMEF2, PRAMEF4, PRAMEF5, PRAMEF6, PRAMEF7, PRAMEF8, PRAMEF9, PRDM16, PRDM2, PRKCZ, PRXL2B, PTAFR, PTPRU, PUSL1, RAB42, RAP1GAP, RBP7, RCAN3, RCC1, RCC2, RER1, RERE, RHCE, RHD, RNF186, RNF207, RPA2, RPL11, RPL22, RPS6KA1, RSRP1, RUNX3, SCNN1D, SDF4, SDHB, SELENON, SESN2, SFN, SH3BGRL3, SKI, SLC25A33, SLC25A34, SLC2A5, SLC2A7, SLC30A2, SLC35E2B, SLC66A1, SLC9A1, SMPDL3B, SPATA21, SPEN, SPSB1, SRARP, SRM, SRRM1, SRSF4, SSU72, STMN1, STPG1, STX12, SYF2, SYTL1, SZRD1, TAF12, TARDBP, TAS1R1, TAS1R2, TAS1R3, TCEA3, TENT5B, THAP3, THEMIS2, TMCO4, TMEM200B, TMEM201, TMEM222, TMEM50A, TMEM51, TMEM52, TNFRSF14, TNFRSF18, TNFRSF1B, TNFRSF25, TNFRSF4, TNFRSF8, TNFRSF9, TP73, TPRG1L, TRIM63, TRNAU1AP, TTLL10, UBE2J2, UBE4B, UBIAD1, UBR4, UBXN10, UBXN11, USP48, UTS2, VAMP3, VPS13D, VWA1, WASF2, WDTC1, WNT4, WRAP73, XKR8, YTHDF2, ZBTB17, ZBTB40, ZBTB48, ZDHHC18, ZNF436, ZNF593, ZNF683

Column: 41598_2024_68648_MOESM11_ESM.xlsx-DEL-Unnamed_37
Genes (58): ACCS, ACP2, AGBL2, ALKBH3, ALX4, API5, ARFGAP2, ARHGAP1, ATG13, C1QTNF4, CD82, CELF1, CHRM4, CHST1, CKAP5, CREB3L1, CRY2, CSTPP1, DDB2, DGKZ, EXT2, F2, FNBP4, HARBI1, HSD17B12, KBTBD4, LARGE2, LRP4, LRRC4C, MADD, MAPK8IP1, MDK, MTCH2, MYBPC3, NDUFS3, NR1H3, NUP160, OR4A47, OR4B1, OR4C3, OR4S1, OR4X1, OR4X2, PACSIN3, PEX16, PHF21A, PRDM11, PSMC3, PTPRJ, RAPSN, SLC35C1, SLC39A13, SPI1, SYT13, TP53I11, TSPAN18, TTC17, ZNF408

Column: 41598_2024_68648_MOESM11_ESM.xlsx-DEL-Unnamed_38
Genes (20): AASDH, ADGRL3, ARL9, CEP135, CLOCK, EXOC1, IGFBP7, KDR, KIT, NMU, NOA1, PAICS, PDCL2, POLR2B, PPAT, REST, SPINK2, SRD5A3, SRP72, TMEM165

Column: 41598_2024_68648_MOESM11_ESM.xlsx-DEL-Unnamed_39
Genes (11): BPIFC, DEPDC5, FBXO7, RFPL2, RFPL3, RTCB, SLC5A1, SLC5A4, SYN3, TIMP3, YWHAH

Column: 41598_2024_68648_MOESM11_ESM.xlsx-DEL-Unnamed_40
Genes (236): ABCB10, ACBD3, ACTA1, ACTN2, ADSS2, AGT, AHCTF1, AIDA, AKT3, ANGEL2, ARF1, ARID4B, ARV1, ATF3, B3GALNT2, BATF3, BPNT1, BROX, C1orf115, C1orf198, C1orf35, C1orf74, CAMK1G, CAPN2, CAPN9, CATSPERE, CCDC185, CCSAP, CDC42BPA, CENPF, CEP170, CHML, CHRM3, CNIH3, CNIH4, CNST, COA6, COG2, COQ8A, COX20, DEGS1, DESI2, DISC1, DISP1, DRC8, DTL, DUSP10, EDARADD, EGLN1, ENAH, EPHX1, EPRS1, ERO1B, ESRRG, EXO1, EXOC8, FAM89A, FBXO28, FH, FLVCR1, FMN2, FSAF1, G0S2, GALNT2, GARIN4, GCSAML, GGPS1, GJC2, GNG4, GNPAT, GPATCH2, GPR137B, GREM2, GUK1, H2AC25, H2BC26, H3-3A, H3-4, HEATR1, HHAT, HHIPL2, HNRNPU, HSD11B1, IARS2, IBA57, INTS7, IRF2BP2, IRF6, ITPKB, JMJD4, KCNH1, KCNK1, KCNK2, KCTD3, KMO, LAMB3, LBR, LEFTY1, LEFTY2, LGALS8, LIN9, LPGAT1, LYPLAL1, LYST, MARK1, MIXL1, MRPL55, MTARC1, MTARC2, MTR, NEK2, NENF, NID1, NLRP3, NSL1, NTPCR, NUP133, NVL, OBSCN, OPN3, OR11L1, OR14A16, OR14C36, OR14I1, OR14K1, OR1C1, OR2AK2, OR2B11, OR2C3, OR2G2, OR2G3, OR2L13, OR2L2, OR2L3, OR2L8, OR2M2, OR2M3, OR2M4, OR2M5, OR2M7, OR2T1, OR2T10, OR2T11, OR2T12, OR2T2, OR2T27, OR2T29, OR2T3, OR2T33, OR2T34, OR2T35, OR2T4, OR2T5, OR2T6, OR2T8, OR2W3, OR6F1, PACC1, PARP1, PCNX2, PGBD2, PGBD5, PLD5, PLXNA2, PPP2R5A, PROX1, PRSS38, PSEN2, PTPN14, PYCR2, RAB3GAP2, RAB4A, RBM34, RCOR3, RD3, RGS7, RHOU, RPS6KC1, RRP15, RYR2, SCCPDH, SDCCAG8, SDE2, SERTAD4, SH3BP5L, SIPA1L2, SLC30A1, SLC30A10, SLC35F3, SMYD2, SMYD3, SNAP47, SPATA17, SPMIP3, SPRTN, SRP9, STUM, SUSD4, SYT14, TAF1A, TAF5L, TARBP1, TATDN3, TBCE, TFB2M, TGFB2, TMEM63A, TOMM20, TP53BP2, TRAF3IP3, TRAF5, TRIM11, TRIM17, TRIM58, TRIM67, TSNAX, TTC13, URB2, USH2A, UTP25, VASH2, VN1R5, WDR26, WDR64, WNT3A, WNT9A, ZBTB18, ZNF124, ZNF496, ZNF669, ZNF670, ZNF672, ZNF678, ZNF692, ZNF695, ZP4

Column: 41598_2024_68648_MOESM11_ESM.xlsx-DEL-Unnamed_41
Genes (158): AARS1, ADAMTS18, ADAT1, ANKRD11, AP1G1, APRT, ATMIN, ATP2C2, BANP, BCAR1, BCO1, C16orf46, CA5A, CALB2, CBFA2T3, CDH1, CDH13, CDH15, CDH3, CDK10, CDT1, CDYL2, CENPN, CFDP1, CHMP1A, CHST4, CHST5, CHST6, CHTF8, CIBAR2, CLEC3A, CLMB, CMC2, CMIP, CNTNAP4, COG4, COG8, COTL1, COX4I1, CPNE7, CRISPLD2, CTRB1, CTRB2, CYB5B, CYBA, DBNDD1, DDX19A, DDX19B, DHODH, DHX38, DNAAF1, DPEP1, DRC4, DYNLRB2, EMC8, EXOSC6, FA2H, FANCA, FBXO31, FCSK, FOXC2, FOXF1, FOXL1, GABARAPL2, GALNS, GAN, GCSH, GINS2, GLG1, GSE1, HAS3, HP, HPR, HSBP1, HSD17B2, HSDL1, HYDIN, IL17C, IL34, IRF8, JPH3, KARS1, KCNG4, KIAA0513, KLHDC4, KLHL36, LDHD, MAF, MAP1LC3B, MARVELD3, MBTPS1, MC1R, MEAK7, MLKL, MLYCD, MON1B, MPHOSPH6, MTHFSD, MVD, NECAB2, NFAT5, NIP7, NOB1, NQO1, OSGIN1, PDF, PDPR, PHLPP2, PIEZO1, PKD1L2, PLCG2, PMFBP1, PRDM7, PSMD7, RFWD3, RNF166, RPL13, SDR42E1, SF3B3, SLC7A5, SMPD3, SNAI3, SNTB2, SPATA2L, SPATA33, SPG7, SPIRE2, ST3GAL2, TAF1C, TAT, TCF25, TERF2, TERF2IP, TMED6, TMEM170A, TRAPPC2L, TUBB3, TXNL4B, USP10, UTP4, VAC14, VPS4A, VPS9D1, WDR59, WFDC1, WWOX, WWP2, ZC3H18, ZCCHC14, ZDHHC7, ZFHX3, ZFP1, ZFP90, ZFPM1, ZNF19, ZNF23, ZNF276, ZNRF1

Column: 41598_2024_68648_MOESM11_ESM.xlsx-DEL-Unnamed_50
Genes (123): A4GALT, ACO2, ACR, ADM2, ADSL, ALG12, APOBEC3C, APOBEC3D, APOBEC3F, APOBEC3G, APOBEC3H, ARFGAP3, ARHGAP8, ARSA, ATF4, ATXN10, BIK, BRD1, CACNA1I, CBX7, CCDC134, CELSR1, CENPM, CERK, CHKB, CPT1B, CRELD2, CSDC2, CYB5R3, CYP2D6, DESI1, DNAJB7, ENTHD1, EP300, FBLN1, GRAP2, GTSE1, HDAC10, KIAA0930, KLHDC7B, L3MBTL2, LMF2, MAPK11, MAPK12, MAPK8IP2, MCAT, MCHR1, MEI1, MGAT3, MIEF1, MIOX, MLC1, MOV10L1, MPPED1, MRTFA, NAGA, NCAPH2, NDUFA6, NFAM1, NUP50, PACSIN2, PANX2, PARVB, PARVG, PDGFB, PHETA2, PHF21B, PHF5A, PKDREJ, PMM1, PNPLA3, PNPLA5, POLDIP3, POLR3H, PPARA, PPP6R2, PRR5, RABL2B, RANGAP1, RBX1, RIBC2, RPL3, RPS19BP1, RRP7A, RTL6, SACK1F, SAMM50, SBF1, SCO2, SCUBE1, SELENOO, SEPTIN3, SERHL2, SGSM3, SIRAL2, SLC25A17, SMC1B, SMDT1, SNU13, SREBF2, ST13, SULT4A1, SYNGR1, TAB1, TAFA5, TBC1D22A, TCF20, TEF, TNFRSF13C, TNRC6B, TOB2, TRABD, TRMU, TSPO, TTLL1, TTLL12, TUBGCP6, UPK3A, WBP2NL, XPNPEP3, XRCC6, ZBED4, ZC3H7B

Column: 41598_2024_68648_MOESM11_ESM.xlsx-DEL-Unnamed_53
Genes (20): ADAMTS18, ATMIN, BCO1, C16orf46, CDYL2, CENPN, CLEC3A, CMC2, CMIP, DYNLRB2, GAN, GCSH, HSD17B2, MAF, MON1B, MPHOSPH6, PKD1L2, PLCG2, SDR42E1, WWOX

Column: 41598_2024_68648_MOESM11_ESM.xlsx-DEL-Unnamed_54
Genes (155): AFG2B, AP4E1, ARPP19, ATOSA, ATP8B4, B2M, BAHD1, BCL2L10, BLOC1S6, BMF, BUB1B, CAPN3, CATSPER2, CCDC32, CCNDBP1, CCPG1, CDAN1, CDIN1, CEP152, CHAC1, CHST14, CKMT1A, CKMT1B, COPS2, COXFA4L3, CTDSPL2, CYP19A1, DISP2, DLL4, DMXL2, DNAAF4, DNAJC17, DPH6, DTWD1, DUOX1, DUOX2, DUOXA1, DUOXA2, DUT, EHD4, EID1, EIF2AK4, EIF3J, ELL3, EPB42, EXD1, FAM227B, FBN1, FGF7, FRMD5, FSIP1, GABPB2, GALK2, GANC, GATM, GCHFR, GLDN, GNB5, GOLM2, GPR176, HAUS2, HDC, HYPK, INO80, ITPKA, IVD, KNL1, KNSTRN, LCMT2, LEO1, LRRC57, LTK, LYSMD2, MAP1A, MAPDA, MAPK6, MAPKBP1, MEIS2, MFAP1, MYEF2, MYO5A, MYO5C, NDUFAF1, NEDD4, NUSAP1, OIP5, ONECUT1, PAK6, PDIA3, PIGB, PLA2G4B, PLA2G4D, PLA2G4F, PLCB2, PPIP5K1, PPP1R14D, PRTG, PYGO1, RAB27A, RAD51, RASGRP1, RFX7, RHOV, RMDN3, RPAP1, RPUSD2, RSL24D1, RTF1, SCG3, SEMA6D, SERF2, SERINC4, SHC4, SHF, SLC12A1, SLC24A5, SLC27A2, SLC28A2, SLC30A4, SNAP23, SORD, SPG11, SPINT1, SPPL2A, SPRED1, SPTBN5, SQOR, SRP14, STRC, TERB2, TGM5, TGM7, THBS1, TIPE3, TMCO5A, TMEM62, TMEM87A, TMOD2, TMOD3, TP53BP1, TRIM69, TRPM7, TSLIG3B, TTBK2, TYRO3, UBR1, USP50, USP8, VPS18, VPS39, WDR72, WDR76, ZFYVE19, ZNF106, ZSCAN29

Column: 41598_2024_68648_MOESM11_ESM.xlsx-DEL-Unnamed_58
Genes (26): BEST3, CAND1, CCT2, CPM, CPSF6, DYRK2, FRS2, GRIP1, HELB, HMGA2, IFNG, IL22, IL26, IRAK3, LLPH, LRRC10, LYZ, MDM2, MYRFL, NUP107, RAB3IP, RAP1B, SAXO6, SLC35E3, TMBIM4, YEATS4

Column: 41598_2024_68648_MOESM11_ESM.xlsx-DEL-Unnamed_66
Genes (22): ACAP2, ATP13A4, ATP13A5, CCDC50, FAM43A, FGF12, GP5, HES1, LRRC15, LSG1, MB21D2, MUC20, MUC4, OPA1, OSTN, PLAAT1, PPP1R2, TFRC, TMEM44, TNK2, UTS2B, XXYLT1

Column: 41598_2024_68648_MOESM11_ESM.xlsx-DEL-Unnamed_67
Genes (24): AKAP6, AP4S1, ARHGAP5, BAZ1A, CFL2, COCH, DTD2, EAPP, EGLN3, FAM177A1, FOXG1, G2E3, HECTD1, NOVA1, NPAS3, NUBPL, PPP2R3C, PRKD1, PRORP, SCFD1, SNX6, SPTSSA, SRP54, STRN3

Column: 41598_2024_68648_MOESM11_ESM.xlsx-DEL-Unnamed_68
Genes (47): ACR, ADM2, ALG12, ARHGAP8, ARSA, ATXN10, BRD1, CELSR1, CERK, CHKB, CPT1B, CRELD2, FBLN1, GTSE1, HDAC10, KIAA0930, KLHDC7B, LMF2, MAPK11, MAPK12, MAPK8IP2, MIOX, MLC1, MOV10L1, NCAPH2, NUP50, PANX2, PHF21B, PKDREJ, PPARA, PPP6R2, PRR5, RABL2B, RIBC2, RTL6, SBF1, SCO2, SELENOO, SIRAL2, SMC1B, TAFA5, TBC1D22A, TRABD, TRMU, TUBGCP6, UPK3A, ZBED4

Column: 41598_2024_68648_MOESM11_ESM.xlsx-DEL-Unnamed_69
Genes (30): ACSL1, ANKRD37, CASP3, CCDC110, CDKN2AIP, CENPU, CYP4V2, DCTD, DUX4, ENPP6, F11, FRG1, FRG2, HELT, ING2, IRF2, KLKB1, LRP2BP, MTNR1A, PDLIM3, PRIMPOL, RWDD4, SLC25A4, SNX25, SORBS2, STOX2, TLR3, UFSP2, WWC2, ZFP42

Column: 41598_2024_68648_MOESM11_ESM.xlsx-DEL-Unnamed_70
Genes (172): AKAP11, ALG11, ALG5, ALOX5AP, AMER2, ARL11, ATP12A, ATP7B, ATP8A2, B3GLCT, BRCA2, C1QTNF9, CAB39L, CBY2, CCDC122, CCDC70, CCNA1, CDADC1, CDK8, CDX2, CKAP2, CNMD, COG3, COG6, CPAP, CPB2, CRYL1, CSNK1A1L, CYSLTR2, DCLK1, DGKH, DHRS12, DLEU7, DNAJC15, EBPL, EEF1AKMT1, ELF1, ENOX1, EPSTI1, ESD, EXOSC8, FAM124A, FAM216B, FGF9, FLT1, FLT3, FNDC3A, FOXO1, FREM2, FRY, GJA3, GJB2, GJB6, GPALPP1, GPR12, GSX1, GTF2F2, HMGB1, HSPH1, HTR2A, IFT88, IL17D, INTS6, ITM2B, KATNAL1, KBTBD6, KBTBD7, KCNRG, KCTD4, KL, KPNA3, LACC1, LATS2, LCP1, LHFPL6, LNX2, LPAR6, LRCH1, MAB21L1, MED4, MEDAG, MICU2, MIPEP, MLNR, MPHOSPH8, MRPL57, MRPS31, MTIF3, MTMR6, MTRF1, MTUS2, N4BP2L1, N4BP2L2, NAA16, NBEA, NEK3, NEK5, NUDT15, NUFIP1, NUP58, OLFM4, PABPC3, PAN3, PARP4, PCDH17, PCDH8, PDS5B, PDX1, PHF11, POLR1D, POMP, POSTN, PROSER1, PSPC1, RASL11A, RB1, RCBTB1, RCBTB2, RFC3, RFXAP, RGCC, RHEX, RNASEH2B, RNF17, RNF6, RPL21, RUBCNL, RXFP2, SACS, SAP18, SERP2, SETDB2, SGCG, SHISA2, SKA3, SLC25A15, SLC25A30, SLC7A1, SMAD9, SOHLH2, SPART, SPATA13, SPRYD7, STARD13, STOML3, SUCLA2, SUGT1, SUPT20H, TEX26, THSD1, TNFRSF19, TNFSF11, TPT1, TPTE2, TRIM13, TRPC4, TSC22D1, UBL3, UFM1, USP12, USPL1, UTP14C, VPS36, VWA8, WASF3, WBP4, WDFY2, XPO4, ZC3H13, ZDHHC20, ZMYM2, ZMYM5

Column: 41598_2024_68648_MOESM12_ESM.xlsx-S2-Predictors
Genes (12): FBN3, GFRA1, IRX2, KLRC3, MDGA2, MEX3B, NHLH1, NKAIN1, NPPA, PCDH15, RASL11B, RCOR2

Column: 41598_2024_68648_MOESM12_ESM.xlsx-S3-Predictors
Genes (22): CAMP, CHRNA9, CLDN23, COL6A3, COXFA4L3, CSTA, CYP1B1, F13A1, HTR1D, IGFBP6, IL6, LGALS3, LOX, LY96, MOXD1, MRC1, NAMPT, PLA2G5, PODNL1, RCAN1, SCNN1B, SRGN

Column: 41598_2024_68648_MOESM12_ESM.xlsx-S4-Predictors
Genes (15): ACSBG1, ACSL3, ADAM19, ADGRE5, AFAP1L1, CCND2, CDH4, CREB5, DENND2A, DMRTA2, ERFE, ETV4, EYA2, GAS1, LKAAEAR1
